Paper: PMC10809148
Gene lists read by software from the paper's tables and supplementary files (Rummagene). Names were converted to human gene symbols, whatever the organism studied; row order is not kept.

Column: Table_1.docx-14-1
Genes (8): P3H1, CRTAP, PLS3, IFITM5, FKBP10, SERPINF1, COL1A1, COL1A2
